Source: Rummagene, which extracts columns of genes from supplementary tables. Genes are given as human symbols even where the study used another organism, and not in the table's order.

Genes (18): TACC2, TMEM171, ASPH, ZNF423, PIK3IP1, KIF26B, ATP2B1, THRB, RNF185, TENM4, GALM, BLTP3A, PODXL, LIMK2, DHX57, CSK, MKLN1, GEMIN6
Column: nutrients-09-00235.nxml--Gene_Symbol
Caption: them, 22 SNPs were selected as tagging SNPs based on high linkage disequilibrium (LD). **Table 1**  Description of tagging SNPs including interaction analysis in sample 1KIF26BLOC101929750DHX57GALMGEMIN6THRBTMEM171UHRF1BP1EPHA1-AS1MKLN1PODXLASPHTACC2TENM4ATP2B1CSKCSK, MIR4513ZNF423LIMK2PIK3IP1RNF185

Paper: PMC5372898
